Paper: PMC8043067
Gene lists read by software from the paper's tables and supplementary files (Rummagene). Names were converted to human gene symbols, whatever the organism studied; row order is not kept.

Column: 12906_2021_Article_3276.nxml--Acronyms
Caption: model (M); chlorpromazine-positive group (P, chlorpromazine hydrochloride can cause hepatotoxicity through an inflammatory response [**1**)  The groupings and acronyms for each groupCPCPHCPMCPLWFHFMFLTSGHTSGMTSGL
Genes (7): CPE, CPM, FH, FLT3LG, FMOD, HEPH, OCA2
